Paper: PMC7991015
Gene lists read by software from the paper's tables and supplementary files (Rummagene). Names were converted to human gene symbols, whatever the organism studied; row order is not kept.

Column: 40744_2021_287_MOESM1_ESM.docx-1-Gene
Caption: Supplementary file1 (DOCX 729 KB)
Genes (10): ACAN ADAMTS5 ALPL COL10A1 COL1A1 COL2A1 EPAS1 MMP13 RUNX2 SDHA

Column: 40744_2021_287_MOESM1_ESM.docx-2-Unnamed_0; 40744_2021_287_MOESM1_ESM.docx-3-
Caption: Supplementary file1 (DOCX 729 KB)
Genes (7): ACAN ADAMTS5 COL10A1 COL1A1 COL2A1 EPAS1 MMP13
